Paper: PMC8794754
Source: Rummagene, which extracts columns of genes from supplementary tables. Genes are given as human symbols even where the study used another organism, and not in the table's order.

Column: Table4.XLSX-pink_module-molecule_X
Caption: Click here for additional data file
Genes (74): ADCY3, ADH7, AKIP1, AKR1C1, ALDH6A1, ATP13A4, ATP4B, ATXN7L3B, CCKBR, CKM, COL2A1, COLGALT1, CSTA, CWH43, CYP2C8, DDX19A, DGKD, DIMT1, DNM1L, DUSP14, FBP2, FBXL13, FGD4, FGD6, FMO4, FOLR1, GATA5, GHRL, GSTA1, HPN, IER5L, KCNE2, KCNJ13, KCNJ15, KCNJ16, KLF4, MIA3, MSANTD3, MT1E, MT1F, MT1G, MT1HL1, MT1X, MUC6, MYBPC1, NEDD4L, NEUROD1, NMRK1, OGFOD1, PELI2, PGC, PHTF2, PIEZO1, PKIB, PMEPA1, POLR1E, PRDM16, RCN1, RGS7, RNF24, SAE1, SCNN1B, SLC1A2, SLC7A8, SMIM14, SST, SULT2A1, TENT5A, TPH1, TTC9, TTL, UBL3, USP31, XYLT2

Column: Table4.XLSX-pink_module-molecule_Y
Caption: Click here for additional data file
Genes (59): ADAMTS15, ADCY3, AKIP1, AKR1C1, ASCL1, ATXN7L3B, C8A, CCKBR, CLIC6, COL2A1, COLGALT1, CWH43, DDX19A, DNM1L, FAM174B, FBXL13, FGA, FGD4, FGD6, GATA5, GC, GHRL, GSTA1, HHIP, IER5L, KCNJ13, KCNJ15, KCNJ16, KLF4, MIA3, MT1E, MT1G, MT1X, MUC6, NMRK1, OGFOD1, PELI2, PIEZO1, PKIB, PMEPA1, POLR1E, PRDM16, RGS7, RNASE4, RNF24, SAE1, SCNN1G, SIDT2, SLC60A1, SLC7A8, SMIM14, SST, SYT16, TENT5A, TPH1, UBL3, UGT1A6, USP31, XYLT2

Column: Table4.XLSX-turquoise_module-molecule_X
Caption: Click here for additional data file
Genes (1085): AAMP, AAR2, ABCA8, ABCF2, ABCF3, ABHD17B, ABLIM3, ACACA, ACACB, ACAD9, ACAT2, ACBD6, ACOT7, ACP1, ACTL6A, ACYP1, ADAM17, ADGRL3, ADH1B, ADIRF, ADNP, ADNP2, ADSL, AFDN, AFF3, AGO2, AHCTF1, AHCY, AHNAK, AHSA1, AIMP2, AIRIM, AK2, ALG3, ALG8, ALKAL2, ALKBH2, ALYREF, AMMECR1, ANAPC16, ANAPC7, ANKEF1, ANKRD39, ANKRD46, ANKRD65, ANLN, ANO5, ANP32A, ANP32B, ANP32E, ANXA9, AP5S1, APEX1, APMAP, APOO, APRT, ARB2A, ARHGAP11A, ARHGAP24, ARHGAP28, ARL6IP6, ARMCX4, ARPC5L, ASAP3, ASB6, ASF1B, ASPM, ASXL1, ATAD2, ATAD3A, ATAD5, ATP13A3, ATP1B3, AUNIP, AZIN1, B4GALT2, BANF1, BARD1, BAZ2B, BCL2, BCL2L11, BDH2, BEND3, BEX5, BID, BIRC5, BLM, BLTP3A, BMERB1, BMS1, BORA, BRAT1, BRCA2, BRF2, BRPF1, BUB1, BUB1B, BUB3, BUD13, BZW2, C16orf89, C17orf75, C1QBP, C1orf35, C2orf15, C8orf33, C8orf76, C9orf40, CACYBP, CAPN2, CAPN6, CARM1, CASP2, CBLL1, CCAR2, CCDC107, CCDC138, CCDC34, CCDC51, CCDC59, CCDC86, CCL19, CCNA2, CCNB1, CCNB1IP1, CCNDBP1, CCNE2, CCNF, CCSAP, CCT7, CD1C, CD36, CD46, CD59, CDC20, CDC25A, CDC25C, CDC45, CDC6, CDC7, CDCA3, CDCA4, CDCA5, CDCA8, CDK1, CDK12, CDK4, CDK5, CDK6, CDKN3, CDT1, CDV3, CEBPZOS, CELF1, CELSR2, CENPA, CENPE, CENPF, CENPH, CENPI, CENPK, CENPL, CENPM, CENPN, CEP131, CEP20, CEP295, CEP43, CEP55, CEP78, CFHR2, CHAF1A, CHAF1B, CHCHD4, CHD1, CHD1L, CHD7, CHD9, CHEK1, CHEK2, CHL1, CHRAC1, CHRNA5, CHTF18, CIAPIN1, CIRBP, CKAP2L, CKMT2, CKS1B, CKS2, CLEC10A, CLPB, CLSPN, CLU, CMSS1, CNPY3, CNTN3, CNTN4, COIL, COL4A6, COPA, COQ7, CPAP, CPEB3, CPM, CPNE1, CPQ, CPSF3, CPSF4, CRBN, CRCP, CREBRF, CRYBG3, CSE1L, CSNK2A1, CSTF2, CTPS1, CTSO, CX3CR1, CYBRD1, CYC1, CYFIP2, CYTH1, DARS2, DBF4, DCLRE1A, DCTPP1, DDIAS, DDOST, DDX11, DDX18, DDX20, DDX31, DDX39A, DDX54, DEDD, DEK, DENND2B, DEPDC1, DEPDC1B, DESI1, DFFA, DGKH, DHCR7, DHFR, DHRS13, DHRS3, DIAPH3, DIPK1A, DIS3, DISP1, DLGAP5, DNA2, DNAJA4, DNAJB1, DNAJB11, DNAJC11, DNMT1, DNPEP, DPH2, DPM2, DRAP1, DRG1, DROSHA, DSN1, DTL, DTYMK, DUSP22, DYNC2I2, E2F3, E2F5, E2F6, E4F1, EARS2, EBPL, ECE2, ECHDC2, ECI1, EDC4, EDNRB, EFNA1, EFNA3, EFNA4, EFTUD2, EHMT2, EIF2S2, EIF3B, EIF3D, EIF4E3, EIF5A, EIF5B, EIF6, ELP3, EMC1, EMC6, ENOPH1, ENTREP1, EPB41L4A, EPHA1, EPM2AIP1, EPOP, EPPK1, ERCC6L, ERI3, ESCO2, ESF1, ETFRF1, ETV4, EXO1, EXOSC2, EXOSC5, EXOSC7, EXOSC8, EZH2, F12, FAIM, FAM110A, FAM111B, FAM117A, FAM174C, FAM220A, FAM241B, FAM50A, FAM91A1, FANCA, FANCD2, FANCI, FASTKD5, FBL, FBXO45, FBXO5, FBXO8, FCER1A, FEN1, FICD, FIP1L1, FKBP4, FKBPL, FLAD1, FMOD, FOXF2, FOXM1, FOXRED1, FRY, FSAF1, FTSJ3, FUS, FYCO1, G3BP1, GAB1, GABARAP, GAD1, GALNT10, GAPVD1, GAR1, GATB, GBGT1, GCHFR, GEMIN4, GEMIN5, GGCT, GGH, GINS1, GINS2, GLMN, GLO1, GLUL, GMNN, GMPS, GOLGA8N, GOT2, GPI, GPKOW, GPR27, GPSM2, GRB7, GRINA, GRWD1, GSN, GSPT2, GSS, GTF2F2, GTF2H3, GTF2H4, GTF2IRD1, GTF3C2, GTF3C4, GTPBP4, GTSE1, H1-4, H2AC14, H2AX, HASPIN, HAUS2, HAUS5, HDC, HDGF, HDHD5, HEATR1, HELLS, HGH1, HILPDA, HJURP, HMBS, HMCES, HMGB3, HMGXB4, HMMR, HNRNPAB, HNRNPF, HNRNPU, HOMER1, HOXA11, HPGDS, HPRT1, HRAS, HSD17B10, HSD17B6, HSD17B7, HSF1, HSPA14, HSPA4, HSPD1, HTATSF1, IARS1, IARS2, IFT56, IL6R, ILF2, ILF3, ILKAP, IMP4, ING1, INTS1, INTS13, INTS2, INTS8, IPO5, IPO9, IQGAP3, IRAK1, ISY1, ITPA, JADE3, JPH1, KAT2A, KAT2B, KATNA1, KCNAB1, KCND3, KDM1A, KEAP1, KHDRBS1, KIF11, KIF14, KIF15, KIF18A, KIF18B, KIF20A, KIF20B, KIF2C, KIF4A, KIF5B, KIFC1, KIT, KL, KNL1, KNSTRN, KPNA2, KPNA4, KPNA6, KPNB1, KRI1, LACTB, LAGE3, LAMTOR3, LARGE2, LARP4, LBR, LDHA, LEPROT, LEPROTL1, LIG1, LMBR1, LMNB1, LMNB2, LONP1, LPAR1, LRMDA, LRRC20, LRRC41, LRRC8B, LSM2, LSM4, LSM7, LTAP1, LTBP4, LYAR, MAD2L1, MAD2L1BP, MAF, MAK16, MALSU1, MAOB, MAP9, MAPK14, MAPKAPK5, MAPRE1, MAPRE2, MARS2, MASTL, MCM2, MCM4, MCM5, MCMBP, MCUR1, MDC1, MEA1, MED27, MED30, MED4, MELK, MEN1, MEST, MET, METTL5, MGME1, MIOS, MITF, MKI67, MLLT10, MMACHC, MMP28, MMRN1, MND1, MNX1, MORC2, MPHOSPH10, MPLKIP, MRM2, MRPL14, MRPL15, MRPL17, MRPL21, MRPL3, MRPL48, MRPL57, MRPL58, MRPL9, MRPS12, MRPS17, MRPS18B, MRPS2, MRPS26, MRPS28, MRPS34, MRPS7, MRPS9, MRRF, MSH6, MTERF3, MTFMT, MTFP1, MTFR1, MTFR2, MTHFD2, MTIF2, MTPAP, MTRFR, MTSS1, MTX1, MYBL2, MYC, MYG1, MYO19, NAA15, NAA25, NAA40, NABP2, NAE1, NAF1, NANP, NARS2, NASP, NAT10, NAXE, NBN, NCAPD3, NCAPG, NCAPG2, NCAPH, NCBP1, NCBP2AS2, NCEH1, NCOA4, NDC80, NEIL2, NEK2, NELFCD, NELL1, NEMP1, NEURL3, NFIC, NIF3L1, NIP7, NKX2-3, NMB, NME1, NME5, NMT1, NOB1, NOL9, NOM1, NONO, NR3C2, NSFL1C, NTHL1, NTN4, NUB1, NUDT1, NUDT15, NUF2, NUFIP1, NUP133, NUP214, NUP62, NUP85, NUSAP1, NVL, NXT1, NXT2, OIP5, ORC1, ORC6, OSBPL3, OSGEP, OSGIN2, OTUD4, OTUD6B, OXSM, OXSR1, P2RY14, P3H4, PA2G4, PABIR2, PABPC3, PAFAH1B3, PAICS, PAK1IP1, PAK6, PAMR1, PARS2, PATZ1, PAXIP1, PBK, PBX1, PBXIP1, PCBD1, PCID2, PCLAF, PCNA, PDAP1, PDE1C, PDE4D, PDGFD, PDGFRA, PDK4, PDRG1, PELP1, PER3, PEX5, PFDN2, PFDN4, PGAM5, PGM2, PHB1, PHF19, PHF20, PIAS4, PIGU, PIGW, PIGX, PINK1, PKMYT1, PLAGL2, PLAT, PLCL2, PLK1, PLK4, PLOD3, PMAIP1, POC1A, POLA1, POLD1, POLE2, POLG2, POLQ, POLR1C, POLR1F, POLR2E, POLR2H, POLR3C, POLR3F, POLR3G, POLR3GL, PPAT, PPID, PPIH, PPM1G, PPM1K, PPP1R35, PPP1R8, PPP4C, PRC1, PRDX4, PRIM1, PRIM2, PRKACB, PRMT1, PRMT3, PRMT5, PROSER1, PRPF19, PRPF3, PRPF31, PRPF38A, PRPF4, PRPF6, PRUNE1, PSAT1, PSD3, PSMA7, PSMB3, PSMB4, PSMB6, PSMC1, PSMC3, PSMC3IP, PSMC5, PSMD11, PSMD12, PSMD13, PSMD2, PSMD4, PSPC1, PTBP3, PTCH1, PTGER4, PTGES2, PTGS1, PTK2, PTPRN2, PTPRZ1, PTTG1, PTTG1IP, PUF60, PURA, PVR, PXDC1, PYCR3, RAB30, RAB3IP, RABEPK, RABL6, RAD21, RAD51, RAD51AP1, RAD54B, RAD54L, RAI2, RAN, RANGAP1, RBBP5, RBCK1, RBL1, RBM12, RBM17, RBM28, RBM42, RBMX2, RBP5, RCBTB2, RCC1, RCC2, RDM1, RECQL4, REEP4, REEP5, RELT, RFC3, RFC4, RFWD3, RFX6, RGS13, RGS5, RHBDF2, RHEB, RHOBTB1, RIMS1, RIOK1, RIPK2, RLF, RMI1, RMI2, RMND5A, RNASE1, RNASEH1, RNASEH2A, RNF114, RNF220, RNF8, RNLS, RNPS1, ROGDI, ROMO1, ROR1, RP9, RPA3, RPL26L1, RPL31, RPL35, RPL7L1, RPL8, RPN2, RPS23, RRM2, RRN3, RRP15, RRS1, RSRC1, RTF2, RTL5, RUVBL1, RUVBL2, SAC3D1, SAFB, SALL4, SAPCD2, SARS2, SART3, SCAMP3, SCD, SCML2, SCRIB, SEC31A, SERPINI1, SF3B4, SGO1, SGO2, SHC2, SHCBP1, SHMT2, SIGMAR1, SIVA1, SKA1, SKA3, SKP2, SLC10A3, SLC16A2, SLC16A7, SLC18A2, SLC1A5, SLC25A14, SLC25A32, SLC25A33, SLC25A39, SLC25A46, SLC2A1, SLC35F2, SLC35F5, SLC39A10, SLC52A2, SLC5A6, SLC7A5, SLCO2A1, SLIRP, SMAD7, SMARCA4, SMC4, SMNDC1, SMS, SMYD3, SNRK, SNRNP48, SNRPA, SNRPB, SNRPB2, SNRPD3, SNRPE, SNRPF, SNX2, SNX5, SOCS7, SOX4, SP6, SPAG5, SPC25, SPIN4, SQLE, SRPK1, SRSF10, SRSF5, SRXN1, SSB, SSX2IP, ST3GAL6, STAB1, STARD7, STARD8, STAU1, STIL, STIM1, STIP1, STK3, STK32B, STK35, STX12, SUGT1, SUN2, SUPT16H, SUPV3L1, SURF2, SURF6, SYNPO, TACC3, TAF11, TAF5L, TAF8, TARBP2, TBC1D31, TBC1D9, TBP, TBPL1, TCEAL9, TCF19, TCF3, TCOF1, TDP1, TDRKH, TEDC2, TEF, TEK, TENT4A, TERF2, TEX10, TFDP1, TFRC, TGIF2, THEM6, THOC2, THOC6, THSD4, TICRR, TIMELESS, TIMM44, TK1, TLCD1, TLE4, TM9SF4, TMA16, TMBIM4, TMEM170A, TMEM185B, TMEM201, TMEM208, TMEM74B, TMPO, TMT1A, TMTC4, TNFRSF10B, TNFRSF11B, TOMM34, TONSL, TOP2A, TOPBP1, TOX, TP53BP2, TPD52L2, TPI1, TPX2, TRIM24, TRIM27, TRIP13, TRIT1, TRMT1, TROAP, TRPC4AP, TSC22D3, TSEN34, TSN, TSPAN7, TSPYL5, TSR1, TTC4, TTF2, TTK, TUBB3, TUBG1, TUBGCP3, TUFM, TXNDC15, TXNIP, TYMS, UBAC1, UBE2A, UBE2C, UBE2M, UBE2T, UBE3D, UBL4A, UBTF, UHRF1, UNG, USP28, USP37, USP39, USP43, UTP14A, UTP15, UTP18, UTP4, VAT1L, VEGFA, VKORC1L1, VPS72, VRK1, VSIR, VSNL1, VTA1, VWA5A, WARS2, WASF3, WBP1L, WDHD1, WDR3, WDR43, WDR46, WDR53, WDR74, WDR75, WDR77, WLS, XPO5, XPR1, YARS2, YBX1, YDJC, YEATS2, YLPM1, YPEL5, YWHAG, YWHAQ, YWHAZ, ZBED4, ZBTB2, ZBTB20, ZBTB24, ZBTB41, ZC3HAV1L, ZC3HC1, ZHX1-C8orf76, ZMAT1, ZMIZ1, ZMYM1, ZMYND19, ZNF121, ZNF217, ZNF232, ZNF239, ZNF280C, ZNF318, ZNF343, ZNF367, ZNF473, ZNF511, ZNF536, ZNF587B, ZNF639, ZNF662, ZNF697, ZNF74, ZNF786, ZPR1, ZW10, ZWINT

Column: Table4.XLSX-turquoise_module-molecule_Y
Caption: Click here for additional data file
Genes (1103): AAR2, ABCA5, ABCA8, ABCC10, ABCF2, ABHD17B, ACACA, ACACB, ACAD9, ACBD6, ACOT7, ACP1, ACYP1, ADGRL3, ADH1B, ADNP, ADNP2, ADSL, AFDN, AFF3, AGPAT5, AGTRAP, AHCTF1, AHNAK, AIFM2, AIMP2, AIRIM, AJUBA, AK2, ALG3, ALKAL2, ALKBH2, ALYREF, AMMECR1, ANAPC16, ANAPC7, ANKEF1, ANKRD29, ANKRD39, ANKRD46, ANKRD54, ANKS6, ANLN, ANO5, ANP32B, ANP32E, ANXA9, AP1AR, APOO, ARB2A, ARHGAP11A, ARHGAP24, ARHGAP28, ARHGEF37, ARHGEF39, ARL6IP5, ARL6IP6, ARMC10, ARMCX4, ARPC5L, ASAP3, ASB6, ASB8, ASF1B, ASPM, ATAD2, ATAD3A, ATAD5, ATG4B, ATP13A3, ATP1B3, AUNIP, AURKB, AZIN1, BANF1, BANP, BARD1, BAZ2B, BBIP1, BCL2, BCL2L1, BDH2, BEND3, BEX5, BHLHE40, BID, BIRC5, BLM, BLTP3A, BMERB1, BMS1, BORA, BPNT2, BRCA2, BRF2, BRIP1, BROX, BUB1, BUB1B, BUB3, BUD13, BZW2, C16orf89, C17orf75, C1QBP, C1orf174, C1orf35, C1orf74, C8orf33, C8orf82, C9orf40, CACYBP, CAMK2N1, CAPN6, CASP2, CBLL1, CCAR2, CCDC107, CCDC138, CCDC15, CCDC22, CCDC34, CCDC59, CCL19, CCNA2, CCNB1, CCNB2, CCNE1, CCNE2, CCNF, CCNI, CD36, CD46, CD59, CDC25A, CDC25C, CDC45, CDC6, CDCA2, CDCA3, CDCA5, CDCA7, CDCA8, CDK1, CDK14, CDK16, CDK6, CDKN3, CDT1, CEBPZOS, CELF1, CELSR2, CENPA, CENPE, CENPF, CENPH, CENPI, CENPL, CENPM, CENPN, CENPO, CEP295, CEP43, CEP55, CEP72, CEP78, CEP83, CEP85, CEP85L, CFAP221, CFHR2, CHAF1A, CHAF1B, CHD1L, CHD7, CHD9, CHEK1, CHIC1, CHL1, CHRAC1, CHTF18, CIAPIN1, CIRBP, CKAP2, CKAP2L, CKAP5, CKMT2, CKS2, CLEC10A, CLK4, CLPB, CLSPN, CLSTN2, CLU, CMSS1, CNIH4, CNOT6, CNPY3, CNTN4, COA7, COL4A5, COL4A6, COQ3, COQ4, COQ7, CPAP, CPEB4, CPM, CPNE1, CPQ, CPSF2, CPSF4, CRBN, CREBRF, CRYBG3, CSE1L, CSNK2A1, CSPP1, CSTF1, CTSO, CUL1, CX3CR1, CYB5R1, CYB5R2, CYBRD1, CYGB, CYTH1, DARS2, DBF4, DCAF13, DCAF7, DCLRE1A, DDIAS, DDOST, DDRGK1, DDX11, DDX18, DDX20, DDX21, DDX31, DEDD, DENR, DEPDC1, DEPDC1B, DERL1, DESI1, DHRS13, DHX33, DIAPH3, DIPK1A, DLGAP5, DNA2, DNAH14, DNAJB1, DNAJB14, DNAJC2, DNAJC9, DNM3, DNTTIP1, DPH2, DPM2, DPY19L4, DROSHA, DTL, DTYMK, DUS2, DUS4L, DYNC2I2, DYNLRB2, E2F5, E2F6, E2F7, E4F1, EARS2, ECE2, ECHDC2, ECT2, EDIL3, EDNRB, EEF1E1, EFCC1, EFNA3, EFTUD2, EGFL6, EHF, EHMT2, EIF1AD, EIF2S2, EIF2S3, EIF3B, EIF3E, EIF4E3, EIF4EBP1, EIF5B, EIF6, ELP3, EMC1, ENTR1, EPB41L4A, EPHA1, EPM2AIP1, EPOP, EPPK1, EPS15, ERCC6L, ERF, ERI1, ERO1B, ESCO2, ESF1, ESPL1, ETV4, EVA1A, EXO1, EXOSC2, EXOSC4, EXOSC7, EXOSC8, EZH2, F12, FAH, FAM110A, FAM114A2, FAM117A, FAM161B, FAM174C, FAM20A, FAM241B, FAM91A1, FANCA, FANCB, FANCD2, FANCF, FANCI, FARSA, FASTKD5, FBXO45, FBXO5, FBXO8, FCER1A, FEN1, FERMT1, FGF14, FICD, FIGNL1, FIP1L1, FKBP4, FKBPL, FMOD, FOLR2, FOXF2, FOXN3, FOXRED1, FOXRED2, FRMD5, FRY, FSAF1, FTSJ3, FUS, FYCO1, GAB1, GALNT10, GAPVD1, GAR1, GBGT1, GCFC2, GEMIN4, GEMIN5, GEMIN7, GEN1, GET4, GGCT, GINS1, GINS2, GINS4, GLMN, GLS2, GLUL, GMNN, GMPS, GNAI1, GNG7, GON4L, GPATCH8, GPR107, GPR27, GPSM2, GRB7, GRHL1, GSN, GSS, GTF2F2, GTF2H3, GTF2IRD1, GTF3C2, GTF3C4, GTPBP4, GTSE1, GUF1, H2AX, H3C2, HASPIN, HAUS2, HAUS6, HDC, HDHD5, HEATR1, HELLS, HGH1, HILPDA, HJURP, HMBOX1, HMCES, HMGB3, HMGXB4, HMMR, HNRNPL, HNRNPU, HOMER1, HOXA11, HOXB9, HPGDS, HPRT1, HRH1, HSD17B10, HSD17B6, HSF1, HSPA14, HSPD1, IARS1, IARS2, ID4, IFT52, IFT54, IFT56, IL17RB, IL1RAP, IL6R, ILF3, ILKAP, INCENP, ING1, INTS1, INTS2, IPO5, IPO9, IQGAP3, IRAK1, IRAK3, ISY1, ITGA8, ITPA, JPH1, KAT2A, KATNA1, KCNAB1, KCND3, KDM1B, KIF11, KIF14, KIF15, KIF18A, KIF18B, KIF20A, KIF23, KIF2C, KIF3B, KIF4A, KIFC1, KIT, KLF2, KLHL3, KNL1, KNOP1, KNSTRN, KPNA1, KPNA2, KPNA4, KPNA6, KPNB1, KRCC1, KRI1, KRT222, LAMTOR3, LARP1, LARP4, LAS1L, LBR, LEPROT, LEPROTL1, LIG1, LMBR1, LMNB2, LMO4, LPAR1, LRMDA, LRP8, LRRC20, LRRC41, LRRC58, LRRC8B, LSM2, LSM4, LTAP1, LTV1, LUC7L2, LYAR, LYPLA1, MAD2L1, MAF, MALSU1, MAOB, MAP9, MAPK14, MAPRE1, MARS2, MARVELD3, MCM10, MCM3, MCM4, MCM8, MCMBP, MCUR1, MDC1, MED27, MED30, MED4, MELK, MET, METTL26, METTL5, MEX3A, MFSD12, MGME1, MIIP, MIMS1, MIOS, MITF, MKI67, MLLT10, MMP28, MMRN1, MND1, MNX1, MORC2, MPHOSPH10, MPLKIP, MREG, MRM2, MRPL15, MRPL24, MRPL3, MRPL44, MRPL57, MRPL9, MRPS12, MRPS18B, MRPS23, MRPS26, MRPS9, MRRF, MSH6, MSI2, MTCH2, MTERF3, MTFMT, MTFP1, MTFR1, MTFR2, MTG2, MTHFD2, MTIF2, MTPAP, MTRFR, MTSS1, MYBBP1A, MYBL2, MYC, MYO19, MYRIP, NAA15, NAA25, NABP2, NAE1, NAF1, NANP, NARS2, NASP, NAT10, NBN, NCAPD3, NCAPG, NCAPG2, NCAPH, NCAPH2, NCBP1, NCBP2, NCBP2AS2, NCEH1, NCOA4, NDC1, NDRG2, NDRG3, NEIL2, NEK2, NEK3, NELFCD, NEMP1, NFATC3, NFE2L3, NFIC, NFYA, NOL12, NOL6, NOL7, NOL9, NOM1, NONO, NPM1, NR3C2, NSD1, NSDHL, NSFL1C, NTMT1, NTN4, NUDC, NUDT15, NUDT5, NUF2, NUFIP1, NUP133, NUP153, NUP214, NUP37, NUP58, NUP62CL, NUP85, NUSAP1, NVL, NXT1, NXT2, OBI1, OBSL1, OIP5, ORC6, OSGIN2, OXSM, P2RY14, PA2G4, PABIR2, PACRGL, PAICS, PAK3, PAK6, PAMR1, PAPLN, PARP2, PARP8, PARPBP, PARS2, PASK, PATL1, PATZ1, PBX1, PBXIP1, PCBD1, PCDH19, PCID2, PCLAF, PCSK1, PDAP1, PDE1C, PDE4D, PDGFD, PDGFRA, PDK4, PDRG1, PDSS1, PDZD2, PDZD8, PELP1, PEX5, PFDN2, PFDN4, PGM2, PHB1, PHF19, PHF20, PHF6, PHIP, PHYHD1, PIAS1, PIAS4, PIERCE1, PLAGL2, PLCL2, PLK1, PLK4, PMAIP1, PNO1, PNPT1, POC1A, POFUT1, POLE2, POLQ, POLR1C, POLR1F, POLR2E, POLR2H, POLR3F, POLR3G, POLR3GL, POLR3H, POU2F1, PPA1, PPAT, PPM1K, PRC1, PRDM4, PRELID3B, PRKACB, PRMT1, PROSER1, PRPF3, PRPF31, PRPF38A, PRPF4, PRPF6, PRUNE1, PSAT1, PSD3, PSMA7, PSMB2, PSMB4, PSMB6, PSMC1, PSMC3IP, PSMD11, PSMD4, PSPC1, PTBP3, PTCH1, PTGDS, PTGS1, PTPRN2, PTRH1, PUF60, PURA, PVR, PXDC1, PYCR3, QSER1, QSOX2, QTRT1, R3HCC1, RAB11FIP2, RAB15, RAB30, RAB3IP, RABEPK, RAD18, RAD51, RAD51AP1, RAD54B, RAD54L, RAI2, RALGAPB, RAN, RANGAP1, RBCK1, RBM12, RBM17, RBM22, RBM42, RBMX2, RBP5, RCBTB2, RCC1, RCC2, RCCD1, RCL1, RECQL4, REEP4, REEP5, RFC3, RFT1, RGS13, RGS5, RHBDD2, RHBDF2, RHEB, RHOBTB1, RIMS1, RIOK1, RLF, RMI1, RMI2, RMND5A, RNASE1, RNASEH1, RNASEH2A, RNF114, RNF220, RNF26, RNF6, RNF7, RNF8, RNFT2, RNLS, RNPS1, ROMO1, ROR1, RP9, RPN2, RPP25, RPS23, RPS6KA2, RRM2, RRP15, RRP36, RSRC1, RTF2, SAFB, SALL4, SAPCD2, SARS2, SART3, SATB1, SCARA5, SCD, SCLY, SDAD1, SDE2, SDHC, SEC31A, SEH1L, SEMA6D, SENP5, SETDB1, SGO1, SGO2, SHARPIN, SHCBP1, SHMT2, SIGMAR1, SINHCAF, SIVA1, SKA3, SKP2, SLC16A7, SLC18A2, SLC25A13, SLC25A3, SLC25A32, SLC25A33, SLC25A39, SLC25A40, SLC25A44, SLC25A46, SLC2A1, SLC52A2, SLC66A1, SLC7A1, SLCO2A1, SLITRK6, SLX4IP, SMARCA4, SMC2, SMC4, SMS, SNRK, SNRNP48, SNRPA1, SNRPB, SNRPB2, SNRPE, SNX18, SNX2, SNX24, SNX5, SOCS7, SOX4, SPAG16, SPAG5, SPATA6, SPC24, SPC25, SPOUT1, SQLE, SRPK1, SRSF6, SRXN1, SSB, SSR3, SSX2IP, ST3GAL6, STAMBPL1, STARD7, STAU1, STEEP1, STIL, STIP1, STK26, STK3, STK35, STRBP, STX12, STX4, SUGT1, SUPT16H, SURF6, SYNPO, SZRD1, TACC3, TACO1, TAF11, TAF4, TAF5L, TARS3, TASP1, TBC1D31, TBC1D9, TBL2, TBP, TCF3, TCFL5, TCOF1, TDP1, TECPR1, TEDC2, TEK, TEX10, TFAM, TFB1M, TFDP1, TFRC, TGFBR2, TGIF2, TGS1, THEM6, THOC2, THSD4, TICRR, TIMELESS, TIMM44, TIMM50, TK1, TLCD1, TLE4, TLR3, TM9SF4, TMA16, TMBIM4, TMEM161A, TMEM161B, TMEM185B, TMEM201, TMEM38B, TMEM41A, TMEM67, TMEM68, TMPO, TMT1A, TNFRSF10A, TNFRSF11B, TNRC6B, TOMM34, TONSL, TOP1MT, TOP2A, TOPBP1, TOR3A, TOX, TPD52L2, TPM3, TPX2, TRIB3, TRIM11, TRIM27, TRIM32, TRIP13, TRIT1, TRMT1, TROAP, TRPC4AP, TSEN2, TSEN34, TSEN54, TSN, TSPAN7, TSPYL5, TSR1, TTC14, TTC4, TTF2, TTK, TTPAL, TUBA1B, TUBB3, TUFM, TXNDC15, TXNIP, TYMS, UBE2C, UBE2L3, UBE2M, UBE2Q1, UBE2T, UBE3D, UBL4A, UBQLN1, UBTF, UBXN7, UCKL1, UHMK1, UHRF1, UMPS, UPF3B, USP10, USP28, USP37, USP39, USP43, UTP15, UTP18, UTP23, UTP4, VARS1, VARS2, VAT1L, VEGFA, VPS72, VRK1, VSIR, VSTM2A, VWA5A, WARS2, WBP1L, WDHD1, WDR12, WDR3, WDR36, WDR5, WDR53, WDR74, WDR75, WDR77, WLS, WRAP73, WRNIP1, XPO5, YBX1, YDJC, YEATS2, YKT6, YPEL5, YRDC, YTHDF2, YWHAB, YWHAG, YWHAQ, YWHAZ, ZBED4, ZBTB2, ZBTB20, ZBTB24, ZC3H8, ZC3HAV1L, ZC3HC1, ZDHHC20, ZFAND3, ZFP64, ZKSCAN5, ZKSCAN7, ZMAT1, ZMIZ1, ZMYM1, ZMYND19, ZNF200, ZNF217, ZNF226, ZNF232, ZNF239, ZNF280C, ZNF282, ZNF318, ZNF322, ZNF343, ZNF367, ZNF44, ZNF473, ZNF536, ZNF570, ZNF639, ZNF662, ZNF671, ZNF697, ZNF74, ZNF75A, ZNF789, ZSCAN25, ZWILCH, ZWINT

Column: Table4.XLSX-blue_module-molecule_X
Caption: Click here for additional data file
Genes (81): ACSM3, AKAP1, ALPK2, ANGPTL1, ARLN, ARTN, ASPN, ATAD3B, BCHE, BEND6, CALD1, CAMK1D, CCL22, CLDND1, CLN6, CNR1, CNRIP1, COL4A4, CYB5R5, DPYSL3, DUS1L, E2F1, ECM2, EID2B, EME1, EPHA3, FAM13C, FGD5, FGF7, GFPT2, GHR, GPR155, GSTO2, HDGFL3, HMCN1, HOPX, HSBP1L1, IER3IP1, IGF1, IPPK, LRCH2, LYVE1, MAN1A1, MPP1, MRM1, NARS1, P2RY12, PCM1, PHLDB2, PKD2, PKIA, PLEKHO1, PLPP1, POPDC3, PPP1R12A, PRICKLE2, PRSS22, PTGER3, PTX3, RGS2, RNF4, ROR2, RRAGA, RTEL1, SCG2, SCG5, SGCD, SGCE, SLC29A2, SLC4A2, SPON1, SPR, TCEAL7, THUMPD1, TUBA1A, TUBB6, TWIST1, TYRP1, TYSND1, WWC1, ZNF385B

Column: Table4.XLSX-blue_module-molecule_Y
Caption: Click here for additional data file
Genes (59): ABCB1, ACSS3, AKAP1, AKT3, ANGPTL2, BEND6, BNIP2, CACNA2D3, CCDC69, CDCP1, CFL2, CLMP, COA3, DDR2, DNAJB5, DYM, DZIP1, ERI2, FABP4, FERMT2, FMO2, FRMD6, FZD4, GBP2, GPR155, GUCY1B1, HDGFL3, HOPX, IGF1, IGFBP5, INTS9, KATNAL1, LAMA2, LRRC17, NCAM1, NRP2, PLCXD3, PLPP1, POPDC3, PRDM2, PRDM6, PRKCB, PTGER3, PTPRM, RAB28, RASSF8, RBP7, SCUBE2, SHISAL1, THUMPD1, TNS2, TRPC1, TSHZ2, TSHZ3, TXNL1, TYRP1, UBE2QL1, ZNF25, ZNF385B

Column: fcell-09-801687.nxml--molecule_X
Caption: the top 10 significantly differential coexpressions (FDR <0.05) in each module were shown in **Table 1**  Top 10 correlated gene pairs changed to the opposite direction in each module between normal and GC samplesAKIP1OGFOD1CLIC6DNM1LTSR1STAU1NUF2KIF14ATAD2PRPF31C8orf33RALGAPBDTYMKCSNK2A1GPR155TXNL1DYMABCB1FZD4
Genes (26): AAR2, AKR1C1, GEMIN4, ILKAP, IPPK, KCNJ16, LIG1, MAN1A1, MPP1, MT1E, MT1G, NARS1, NEDD4L, NXT1, PFDN2, PUF60, RECQL4, SCG5, SLC4A2, SLC7A8, SMIM14, TYRP1, USP31, WWC1, XYLT2, ZNF385B

Column: fcell-09-801687.nxml--molecule_Y
Genes (19): ABCB1, AKIP1, ATAD2, C8orf33, CLIC6, CSNK2A1, DNM1L, DTYMK, DYM, FZD4, GPR155, KIF14, NUF2, OGFOD1, PRPF31, RALGAPB, STAU1, TSR1, TXNL1

Column: Table5.XLSX-pink_module-molecule_X
Caption: Click here for additional data file
Genes (29): ADCY3, AKIP1, AKR1C1, ATXN7L3B, CCKBR, COLGALT1, CWH43, DDX19A, FBXL13, FGD4, FGD6, GHRL, KCNJ13, KCNJ15, KCNJ16, MT1E, MT1G, MT1HL1, MT1X, NEDD4L, OGFOD1, PELI2, PIEZO1, PKIB, PRDM16, SAE1, SLC7A8, SULT2A1, USP31

Column: Table5.XLSX-pink_module-molecule_Y
Caption: Click here for additional data file
Genes (18): AKIP1, AKR1C1, CLIC6, COLGALT1, DNM1L, FAM174B, FGD4, GHRL, HHIP, MT1G, MUC6, OGFOD1, PKIB, PRDM16, SAE1, TENT5A, USP31, XYLT2

Column: Table5.XLSX-turquoise_module-molecule_X
Caption: Click here for additional data file
Genes (144): AAR2, ABCF2, ACACB, ACYP1, ADH1B, AFDN, AHCY, AHSA1, AIRIM, ANKEF1, ANKRD39, ANO5, ANP32B, AUNIP, BMERB1, BMS1, BORA, BRF2, BUB1B, BZW2, CACYBP, CDC45, CENPF, CKS1B, CLEC10A, CLSPN, CPNE1, CSNK2A1, CTSO, DARS2, DDX20, DEK, DTYMK, EARS2, EBPL, EZH2, FAM50A, FANCA, FOXF2, FRY, GALNT10, GBGT1, GEMIN5, GMNN, GRB7, GTF2F2, HDGF, HILPDA, HJURP, HPGDS, ILF3, ILKAP, ING1, INTS2, IQGAP3, IRAK1, ITPA, JADE3, KATNA1, KIF11, KIF18B, KIF4A, KIFC1, KNL1, LIG1, LPAR1, LRMDA, MAD2L1, MAF, MALSU1, MAPRE1, MED30, MELK, MRPL57, MRPL9, MRPS12, MTFP1, MTFR1, MTPAP, MYBL2, NCAPG2, NCAPH, NIF3L1, NR3C2, NUF2, OIP5, P2RY14, PBK, PBXIP1, PDE1C, PDGFRA, PDK4, PEX5, PFDN2, PLK1, POLR3G, PRPF3, PRPF31, PSMD2, PSMD4, PUF60, RAD54B, RAD54L, RAI2, RCBTB2, RECQL4, RHOBTB1, RIOK1, RPL8, RSRC1, SKA3, SLC10A3, SLC16A7, SLC25A39, SPAG5, SPC25, SSB, STAU1, STK3, STX12, SUGT1, SURF6, TEDC2, TIMM44, TOMM34, TOP2A, TOPBP1, TOX, TPD52L2, TPX2, TRIP13, TROAP, TSEN34, TSR1, TTK, UBAC1, UBE2C, UHRF1, VPS72, WDR3, WDR77, YDJC, YPEL5, ZNF232

Column: Table5.XLSX-turquoise_module-molecule_Y
Caption: Click here for additional data file
Genes (145): AAR2, ABCF2, ADH1B, AHCTF1, ATAD2, AUNIP, AZIN1, BEX5, BMERB1, BRF2, BUB1, CACYBP, CCNA2, CCNB2, CCNE2, CCNF, CDC6, CDCA2, CDCA3, CENPF, CNTN4, COQ7, CPNE1, CPSF4, CREBRF, CSNK2A1, CX3CR1, CYBRD1, CYTH1, DDX20, DDX31, DIAPH3, DIPK1A, E2F7, ESF1, ESPL1, ETV4, EXOSC2, FAM20A, FAM91A1, FANCA, FANCD2, FBXO45, FCER1A, FKBP4, GEMIN4, GEMIN5, GMNN, GMPS, GPSM2, HELLS, HJURP, HMMR, HPGDS, IFT52, ILF3, ILKAP, INTS2, IPO5, IQGAP3, IRAK1, KIF14, KIF2C, KIFC1, LPAR1, LTAP1, MAF, MALSU1, MDC1, MED30, MED4, MFSD12, MKI67, MORC2, MRM2, MRPL9, MRPS12, MRPS18B, MRPS26, MTFR1, MTFR2, MTHFD2, MYBL2, MYO19, NCBP1, NDC1, NOL6, NUF2, PCLAF, PDE1C, PDK4, PFDN2, POC1A, POLR3G, PROSER1, PRPF31, PSAT1, PSD3, PSMC3IP, PSMD4, PTGS1, RAB15, RAD54L, RAI2, RBMX2, RECQL4, REEP5, RHOBTB1, RIOK1, RNLS, RPN2, RSRC1, RTF2, SHMT2, SLC16A7, SLC25A46, SNRNP48, SSB, ST3GAL6, STAU1, STEEP1, STK3, STX12, SUPT16H, TAF11, TBC1D9, TCF3, TCFL5, TGIF2, TICRR, TIMM44, TLE4, TMEM185B, TOMM34, TOX, TROAP, TSR1, TXNDC15, UTP4, VPS72, WDR3, WDR77, YDJC, YPEL5, ZNF343

Column: Table5.XLSX-blue_module-molecule_X
Caption: Click here for additional data file
Genes (5): GPR155, PCM1, PKIA, RRAGA, TYRP1
